Paper: PMC7668614 (part 2 of 7)
Gene lists read by software from the paper's tables and supplementary files (Rummagene). Names were converted to human gene symbols, whatever the organism studied; row order is not kept.

Column: pone.0242384.s067.xlsx-S10-Sp-435-to-1oT_Up_DN-Gene_Symbol_1
Caption: Comprehensive information for transcriptomics across all metastatic cell lines including linear fold changes relative to the primary tumors.(XLSX)  Click here for additional data file
Genes (1105): ABCA1 ABCA5 ABCA7 ABCB4 ABCB6 ABCB9 ABHD3 ABLIM3 ACAN ACKR3 ACKR4 ACOT11 ACVR2B ACVRL1 ADAM19 ADAMTS2 ADAMTS4 ADAMTS9 ADGRB2 ADGRL3 ADGRV1 ADM ADORA1 ADRA1B AFF4 AGAP4 AGAP6 AGAP9 AGMAT AHNAK AK4 AKR1B10 AKR1B15 AKR1C1 AKR1C2 AKR1C3 ALDH1L1 ALDH5A1 ALDOA ALKBH6 AMH AMIGO2 AMOTL1 AMPD3 AMT ANAPC2 ANK3 ANKHD1-EIF4EBP3 ANKRA2 ANKRD23 ANKRD37 ANKRD61 ANKZF1 ANXA1 ANXA2 AP3B1 AP4B1 APBB1IP APBB3 APCDD1L APOBEC3B APOL3 ARAP3 ARFGEF3 ARHGAP29 ARHGAP33 ARHGAP35 ARHGEF37 ARID3A ARL10 ARL17B ARRDC3 ARRDC4 ARTN ASB16 ASCL1 ASF1A ASF1B ASL ASPHD2 ASRGL1 ASTN1 ATG10 ATG16L2 ATP10A ATP13A2 ATP13A4 ATP5MF-PTCD1 ATP6V1G2 ATP8B3 ATP9A AXIN2 AXL B3GAT2 B3GNT3 B3GNT6 B4GALT7 BACH2 BAD BAIAP2L2 BCAN BDNF BICDL1 BLK BMP2 BMP6 BMP7 BNIP3 BNIP3L BORCS8 BRD8 BRICD5 C11orf68 C19orf81 C1QTNF2 C1orf159 C1orf35 C20orf204 C21orf58 C2CD3 C2orf81 C2orf92 C5orf34 C5orf47 C7orf57 C8orf58 CA9 CABYR CACNA1E CACNA2D3 CALB2 CALN1 CAPG CARHSP1 CASP1 CASTOR2 CATSPER1 CAVIN3 CBLB CBX5 CCDC148 CCDC150 CCDC157 CCDC188 CCDC34 CCDC57 CCL20 CCL28 CCM2 CCN1 CCN2 CCN4 CCNB1 CCND3 CCNE2 CCNF CCNJL CCNL2 CCR1 CCR6 CD109 CD163L1 CD300C CD33 CD74 CD80 CD96 CDC20 CDC45 CDC6 CDCA2 CDCA3 CDCA5 CDH18 CDK3 CDKN1A CDKN2D CDSN CDT1 CDYL2 CEACAM21 CEMIP CEMIP2 CENATAC CENPF CENPH CENPI CENPM CENPT CENPW CEP120 CEP126 CEP131 CEP250 CEP72 CFAP119 CFAP20DC CFAP263 CFAP300 CFAP44 CFAP96 CHKB CHRNA7 CHST1 CHST5 CHTF18 CKAP2L CLCF1 CLDN4 CLEC18A CLIP4 CLSPN CLSTN3 CLTB CLU CMPK2 CNDP1 CNIH3 CNTNAP1 CNTROB COL11A2 COL13A1 COL16A1 COL18A1 COL19A1 COL22A1 COL24A1 COL2A1 COL5A1 COL6A2 COL7A1 COL8A1 COL9A3 COMMD4 COQ4 CORO1A CORO2A CORO7-PAM16 CPA4 CPNE7 CPT1B CRADD CRIM1 CRMP1 CSNK1A1 CSNK2A3 CT45A5 CTAGE6 CTHRC1 CTNNA1 CTNNBIP1 CXADR CXorf49 CXorf49B CYP19A1 DACT1 DACT3 DBF4B DCAF15 DCBLD2 DDAH1 DDAH2 DDIT4 DDX41 DDX46 DEFB134 DENND3 DEPDC1B DEPP1 DERL3 DGCR6 DGKG DHFR DIAPH1 DIRAS2 DMBT1 DMPK DMRTA1 DMXL1 DNA2 DNAH6 DNAH9 DNAJC25-GNG10 DND1 DOCK5 DOK3 DPF1 DPF3 DPP3 DRC10 DRP2 DSN1 DYNC2I2 DYNLT3 E2F1 E2F2 E2F8 E4F1 EDARADD EFCAB11 EFCAB3 EFEMP2 EFNA3 EFR3B EGF EGR1 EHD3 EID3 EIF2S3B ELL2 ELL3 ELMO3 EMC9 EME1 EMG1 EML1 EML6 ENC1 ENKD1 ENO1 ENO2 ENO3 ENOSF1 EPHA2 EPHB2 EPHB3 EPPK1 ERAP2 ERRFI1 ESPL1 EXO1 EXPH5 EYS F2R F2RL2 FABP6 FAM110A FAM111A FAM133A FAM156B FAM174A FAM184A FAM193B FAM194C FAM219A FANCA FANCG FANCI FAT2 FBF1 FBLIM1 FBN1 FBXL6 FBXO38 FBXO40 FBXW7 FCHSD1 FEM1C FGF5 FGFR2 FHOD1 FHOD3 FILIP1 FLNA FLNB FLRT1 FN1 FOS FOSB FOSL1 FOXD1 FOXRED1 FRG2 FRYL FRZB FSCN1 FSD1 FST FUT2 FXYD6 FZD8 GAB3 GADD45A GAGE12I GALE GALNT18 GAPDH GATA6 GBA1 GBE1 GCAT GCLM GCNT1 GCNT3 GFI1 GFPT2 GFRA1 GGT6 GIGYF1 GIMAP8 GINS2 GINS4 GIPR GLB1L2 GLB1L3 GLIPR1 GLRX GLYCTK GNB3 GNG11 GNRH1 GOLGA7B GOLGA8B GPR135 GPR143 GPR162 GPR39 GPR65 GPRIN1 GRIK4 GRIN2A GRK6 GRM6 GSTT2 GYS1 H2AC20 HARS1 HARS2 HAUS5 HCN3 HDAC3 HERC3 HES1 HIF1A HILPDA HINT1 HJURP HK2 HLA-DPA1 HLA-DPB1 HLA-DQB1 HLA-DRA HLA-DRB1 HLA-DRB3 HMGN2 HMGXB3 HMMR HOMER1 HPCAL1 HPSE HR HSD17B13 HSF4 HSFX1 HSPA4L HSPA9 HTN1 HTRA1 ID1 ID3 IGFBP6 IGFN1 IGLL1 IGSF9 IKZF3 IL13RA2 IL16 IL22RA1 IL36RN IL7R INHA INPP5J INSIG2 INTU IPMK IQCC IQCJ-SCHIP1 IQGAP3 ITGA3 ITGA5 ITIH5 ITPR1 JMJD7 JUNB KALRN KATNB1 KCNAB3 KCNC4 KCND1 KCNE5 KCNJ15 KCNK10 KCNN3 KCNN4 KCP KDM3A KDM4B KHDC1 KHDC1L KIAA0319 KIAA1210 KIAA1671 KIF11 KIF14 KIF24 KIF25 KIF2C KIF4A KIF5C KIF7 KIFC1 KIFC2 KLC3 KLF10 KLF4 KLHL17 KLHL29 KMT2A KREMEN2 KRT15 KRT75 KRT80 L1CAM L1TD1 LAMA3 LAMB3 LAT LAT2 LBX2 LCA5L LCAT LCTL LDHA LEKR1 LGI2 LHX1 LIF LILRB3 LIME1 LMAN2 LMF2 LMLN LMNB1 LMNB2 LMO1 LMO2 LNPEP LOC110384692 LOXL2 LOXL3 LPAR2 LRAT LRCH2 LRP2BP LRRC15 LRRC37A LRRC45 LRRC73 LRRIQ1 LTB4R LTB4R2 LTBP1 LUC7L LUZP4 LY6G5B LYG1 LYPD1 LYZ MAGI1 MAGOHB MAMDC4 MAP1A MAP1B MAP2K1 MAP3K1 MAP3K13 MAP3K9 MAPK11 MAPK12 MASP1 MATCAP1 MDGA1 ME3 MEA1 MED7 MGAM MGAT1 MICALL2 MINDY4 MKI67 MLLT11 MMP1 MMP3 MND1 MNS1 MPP2 MPP4 MPZ MPZL3 MRGPRX4 MROH6 MRPL22 MSH5 MSS51 MTMR11 MUSTN1 MXD3 MYBL2 MYEOV MYH15 MYH8 MYL6 MYL9 MYLK3 MYO5B MYOF NAA40 NAIP NBPF20 NCAPG NCAPG2 NCAPH NCAPH2 NCKIPSD NDOR1 NDP NDRG1 NDRG4 NDUFA2 NEIL3 NEK10 NEK11 NEURL1B NEURL4 NFE2 NGFR NIPAL1 NMUR2 NOL4L NOS1AP NOTCH1 NPDC1 NPIPA3 NPIPB12 NPIPB13 NPIPB3 NPIPB4 NPIPB9 NR2F1 NR6A1 NRGN NRP1 NRXN3 NSFL1C NTSR1 NUDT18 NWD1 NYAP1 OCA2 OCLN ODAD3 OGFOD2 OLFML3 OR2A42 OR2AG2 ORC1 ORC6 OSBPL6 OSCP1 OTOP1 OTUD7A OXCT2 P2RY2 P3H3 P4HA1 P4HA2 PABPC1L PALM2AKAP2 PAM PAPLN PARD6A PARM1 PASK PAX8 PCBP3 PCDH1 PCDH12 PCDHA10 PCDHA2 PCDHA5 PCDHA6 PCDHA8 PCDHB4 PCDHGA9 PCDHGB3 PCDHGB4 PCDHGC5 PCLAF PCSK6 PCSK7 PDE1C PDE2A PDE4DIP PDK1 PDLIM7 PELO PERM1 PFKFB4 PFKL PGAM1 PGAM4 PGBD3 PGK1 PGM2L1 PHACTR3 PHIP PHKG2 PHLDA2 PICK1 PIDD1 PIF1 PIGR PILRA PILRB PIM1 PIMREG PINLYP PKM PKMYT1 PLA2G4B PLAUR PLCD4 PLCE1 PLEC PLEKHH2 PLEKHS1 PLK2 PLK3 PLOD1 PLXNA3 PLXNA4 PLXNB3 PNLIPRP3 POC1A POC5 PODXL POLA2 POLD3 POLE POLR3G POTEE POU2F2 PPFIA4 PPP1R12C PPP1R13L PPP1R16A PPP1R9A PPP2R5B PRICKLE2 PRKAG2 PRKAR2B PRKCH PROCA1 PROP1 PRR5L PRSS36 PRSS53 PRUNE2 PSMC3IP PTGES PTGES3L-AARSD1 PTGS1 PTK2B PTN PTPN22 PTPRC PTPRCAP PTPRN PVRIG PXDNL RAB13 RAB20 RAB24 RAB26 RAB27B RAB36 RAB3B RAB43 RAB4B RAB7B RAC2 RAD54L RAD9A RANBP3L RASSF7 RBM10 RBM47 RDH5 RDM1 RECQL4 RELL2 RELT RFC2 RFC5 RFESD RGS14 RGS8 RHEBL1 RIBC1 RIMBP3B RIMS3 RLF RMI1 RMND5B RNF103-CHMP3 RNF145 RNF182 RNF24 RNPEP ROBO4 RORC RP1L1 RRAS2 RRBP1 RRM1 RRM2 RSKR RTEL1 RTKN2 RTL9 RTN2 RTTN RUMY1 RYR2 S100A2 S100A4 SACK1D SAMD15 SAP25 SAP30 SAPCD1 SCN11A SCN2A SCN8A SCRG1 SCX SDSL SEC61G SEMA3A SEMA3B SEMA3D SEMA5A SEMA6B SERF1A SERHL2 SERPINB2 SERPIND1 SERPINE1 SERPINE2 SERTAD4 SETBP1 SETDB2-PHF11 SFT2D2 SGMS2 SH2D3A SH3BP5L SH3RF2 SH3TC1 SH3TC2 SHC3 SHCBP1 SHROOM1 SIK1 SIRPB1 SIVA1 SKA3 SKIDA1 SLAMF1 SLAMF7 SLAMF9 SLC12A5 SLC12A8 SLC14A1 SLC16A3 SLC16A8 SLC20A1 SLC22A4 SLC25A10 SLC25A34 SLC27A3 SLC2A1 SLC2A11 SLC2A4RG SLC37A4 SLC44A5 SLC4A3 SLC4A4 SLC4A8 SLC52A3 SLC6A6 SLC9A5 SLC9A7 SLF1 SLIT3 SLX1A SLX1B SLX4 SMAGP SMIM3 SMOC1 SMOX SNCAIP SNRNP25 SNX22 SOD3 SP140 SPAG4 SPARCL1 SPATA9 SPC24 SPC25 SPDL1 SPDYA SPDYE1 SPDYE18 SPDYE2 SPEG SPNS2 SPOCD1 SPOCK1 SPRR2D SRA1 SREK1 SSBP2 SSUH2 SSX1 SSX4B STAG3 STARD5 STARD8 STC1 STIMATE STON1-GTF2A1L STX1A SULT1A1 SYN3 SYNE3 SYT11 SYTL2 TACC3 TAF1C TAOK2 TBC1D3G TBC1D9B TBX19 TBX3 TCAF2 TCEA3 TCF19 TCIRG1 TCOF1 TDO2 TDRD9 TEDC1 TEDC2 TEKT4 TENT4A TENT5B TENT5C TEPSIN TERT TESPA1 TET1 TEX19 TEX9 TFF2 TFF3 TFPI TGFA TGFBI TGM1 THOC3 THOP1 THSD4 TK1 TLCD1 TLN2 TLR4 TLR7 TM4SF1 TM4SF18 TM7SF2 TMED9 TMEM100 TMEM106C TMEM178B TMEM191B TMEM198 TMEM232 TMEM233 TMEM234 TMEM255B TMEM273 TMEM45A TMT1B TNFAIP8 TNFRSF12A TNFRSF6B TNIP1 TNNI3 TNS1 TONSL TOX2 TPH1 TPI1 TPM2 TPO TRABD2B TRAF1 TRAPPC2B TREM1 TREX1 TRIM39-RPP21 TRIM41 TRIM46 TRIM62 TRIO TRIP13 TRPV3 TSPAN17 TSSK4 TTC21A TTK TTLL7 TUBA1B TUBA4A TUBAL3 TUBB TUBB2A TUBB3 TUBB4B TUBB6 TUBG1 TXNDC17 TXNIP UBASH3B UBE2T UBR4 UBXN11 UCN2 UHRF1 UHRF2 UNC13A UNC13C UNKL UPK1A UPK1B UPK3BL1 UPP1 UQCRQ VDR VEGFA VIM VLDLR VOPP1 WDR54 WDR55 WDR62 WDR90 WDR91 WFDC1 WTIP WWP2 XAGE1A XAGE1B YJEFN3 YJU2B YTHDC2 ZBED8 ZDHHC11B ZFHX2 ZFP82 ZGLP1 ZGRF1 ZMAT2 ZNF165 ZNF214 ZNF222 ZNF224 ZNF300 ZNF329 ZNF354A ZNF354B ZNF365 ZNF385A ZNF432 ZNF483 ZNF517 ZNF599 ZNF700 ZNF793 ZNF8 ZNF804B ZNF841 ZWINT

Column: pone.0242384.s065.xlsx-S8-Li-435-to-1oT-435_Up_DN-Gene_Symbol
Caption: Comprehensive information for transcriptomics across all metastatic cell lines including linear fold changes relative to the primary tumors.(XLSX)  Click here for additional data file
Genes (1801): A1BG A2M AAMDC ABAT ABCA13 ABCA3 ABCA5 ABCC11 ABCG2 ABHD12 ABHD2 ABHD6 ABHD8 ABI3BP ABLIM1 ACAD11 ACAN ACBD4 ACBD7 ACKR4 ACP6 ACR ACSBG2 ACSF2 ACSM3 ACTA2 ACTBL2 ADA2 ADAM12 ADAM21 ADAMTS13 ADAMTS14 ADAMTS17 ADAMTS6 ADAMTS9 ADCY5 ADGRA2 ADGRB2 ADGRB3 ADGRD1 ADGRG1 ADIRF ADRB2 ADSS1 AFF2 AFF3 AGBL2 AGMO AGRN AHI1 AIFM2 AIG1 AIM2 AK7 AK9 AKAP3 AKR1C1 AKR1C3 AKR7L ALCAM ALDH1A1 ALDH1A2 ALDH4A1 ALDH8A1 ALG12 ALG14 ALG6 ALKBH7 ALOX12 ALPK1 ALPK3 AMFR AMPH AMY2B ANG ANGPT1 ANGPTL1 ANKRD10 ANKRD24 ANKRD29 ANKRD30B ANKRD6 ANKS1A ANO10 ANO3 ANXA2R AOPEP AOX1 AP3M2 APBA1 APBB1 APC2 APLF APOD APOL1 APOL4 APP AR ARFGEF3 ARHGAP15 ARHGAP25 ARHGAP39 ARHGAP6 ARHGEF17 ARHGEF37 ARL17A ARMC12 ARMCX3 ARMCX5-GPRASP2 ARMH4 ARSA ARSK ASB4 ASIC4 ASMTL ASNS ASPA ATAD3C ATCAY ATF3 ATL1 ATOH8 ATP1A1 ATP6AP1 ATP6V0C ATP6V1C2 ATP8A2 ATRAID ATRNL1 ATXN7L3 AUH AVIL B2M B3GNT7 B3GNT9 B4GALT3 B4GALT5 B4GAT1 B9D1 BACH2 BAMBI BATF2 BAZ2B BBC3 BBOF1 BBS2 BCAS3 BCAS4 BCDIN3D BCHE BCKDHA BCKDHB BCL2L1 BCL3 BCL6 BCO2 BDNF BEND6 BEND7 BEST1 BFSP1 BHLHE40 BIRC3 BLVRB BMERB1 BMP1 BMPER BORCS8-MEF2B BPHL BRF2 BRME1 BSG BST2 BTBD16 BTBD2 BTN2A2 BTN3A1 BTN3A2 BTN3A3 C11orf71 C12orf76 C15orf62 C16orf46 C16orf95 C17orf100 C19orf38 C1QTNF1 C1R C1RL C1orf116 C1orf56 C2 C20orf96 C3 C4A C5 C5orf15 C5orf58 CA11 CACFD1 CACNA1D CACNA1E CACNA1G CACNA1I CADM1 CADM4 CALCOCO1 CAMK1D CAMTA2 CAP2 CARF CASP7 CASP9 CAV1 CBARP CBY1 CC2D1A CCDC107 CCDC110 CCDC146 CCDC154 CCDC159 CCDC160 CCDC163 CCDC167 CCDC191 CCDC3 CCDC30 CCDC71L CCDC92 CCNB3 CCT6B CD101 CD14 CD151 CD200 CD209 CD276 CD302 CD320 CD44 CD47 CD55 CD58 CD59 CD63 CD7 CD72 CD74 CD81 CD9 CD99 CD99L2 CDC42EP3 CDC42EP5 CDH12 CDH13 CDH4 CDH8 CDHR3 CDK14 CDK18 CDK20 CDKL3 CDKN1B CDKN2A CDKN2B CEACAM1 CEBPD CELF2 CEMP1 CERCAM CERS1 CFAP126 CFAP61 CFAP70 CFAP96 CFB CGREF1 CHAC1 CHCHD6 CHL1 CHN1 CHPF CHPF2 CHRNA6 CHST11 CHST7 CHURC1 CIB2 CIITA CIPC CITED4 CKLF-CMTM1 CLCN6 CLCN7 CLDN18 CLHC1 CLIP3 CLK1 CLK4 CLN5 CLTRN CLYBL CMTM5 CMTM7 CNBD2 CNKSR2 CNPY3 CNTD1 CNTNAP3 CNTNAP3B COL13A1 COL14A1 COL1A1 COL25A1 COL4A5 COL5A1 COL5A2 COL8A1 COL9A1 COMT COPZ2 COQ5 CPA4 CPM CPN1 CPNE2 CPQ CPVL CRAT CREBZF CRELD1 CRELD2 CRIP2 CRISPLD2 CRLF2 CRYAB CRYL1 CRYZL1 CSF2RA CSMD3 CSPG4 CSPG5 CSRNP3 CSRP1 CST1 CST3 CST7 CSTPP1 CTAG1A CTBS CTNNBIP1 CTSA CTSB CTSF CTSO CTSS CTSV CTU2 CTXN1 CTXND1 CUEDC2 CXCL8 CYB5D2 CYBRD1 CYP27A1 CYP2J2 CYP2U1 CYP4V2 D2HGDH DACT1 DAPP1 DBP DCC DCSTAMP DCT DDIT3 DDX17 DDX60 DDX60L DENND1C DENND2B DERL3 DGKQ DHRS12 DHRS13 DHRS3 DHRS7 DHRS7B DHX58 DIPK1B DIPK1C DIRAS2 DKKL1 DLG4 DLGAP1 DLX5 DMRT2 DNAAF11 DNAAF9 DNAH1 DNAH10 DNAJB9 DNAJC1 DOCK2 DOK1 DOLK DOLPP1 DPYD DPYSL3 DRC9 DSC3 DTNA DTX3L DUS2 DUSP22 DUSP28 DUSP6 DUSP8 DXO DYNAP DYNC1I1 E2F5 ECI1 ECM1 ECM2 EDA2R EDNRB EEF1AKMT3 EFCAB13 EFEMP2 EFNA1 ELAVL2 ELAVL4 ELP4 EME2 EMP1 EMP3 ENDOG ENDOU ENOX1 ENPP1 ENPP2 ENPP3 ENTHD1 ENTPD5 ENTREP1 ENTREP2 EPHA10 EPHB1 EPHX1 EPM2AIP1 EPN2 EPPIN EPS8L2 ERC2 ERCC2 ERICH2 ERMAP ERO1B ERV3-1 ERV3-1-ZNF117 ERVW-1 ETFDH ETNK2 ETV2 ETV4 ETV7 EVI5L EVL EXD3 EXTL1 EYA1 F11R FABP5 FABP7 FADS2 FAHD2A FAHD2B FAM110B FAM117A FAM13C FAM151B FAM167B FAM171A2 FAM180B FAM184B FAM185A FAM187A FAM193B FAM219B FAM220A FAM227A FAM227B FAM228B FAM229B FAM234A FAM234B FAM43A FAM47E-STBD1 FAM78B FAM89B FAM90A26 FAXDC2 FBLN2 FBLN5 FBLN7 FBN2 FBXL2 FBXL8 FBXO10 FBXO2 FBXO31 FBXO36 FBXO39 FBXO44 FBXO48 FCER1G FCGR2A FCGR2B FCGR2C FCGRT FCRLA FCRLB FCSK FDFT1 FER1L6 FGF7 FGR FHIT FHL1 FKBP7 FKBP9 FLOT1 FLYWCH2 FMO3 FMO4 FN1 FOLH1 FOXD4 FOXO4 FPGT-TNNI3K FRG2C FRMPD1 FRS3 FRY FSHR FSIP1 FSIP2 FST FSTL1 FTCDNL1 FUCA1 FXYD1 FXYD3 FXYD5 FZD6 FZD7 GAA GABPB2 GABRR2 GAD1 GADD45B GAGE12G GAGE12J GAGE13 GAGE2D GAGE4 GALNS GALNT11 GALNT4 GARIN1A GARNL3 GATA6 GBP1 GBP2 GBP3 GBP4 GCHFR GCSAM GDF1 GDF15 GDPD1 GDPD5 GEM GEMIN8 GET1-SH3BGR GGCX GGH GHDC GHR GHRL GIPR GJB1 GJC2 GJC3 GJD3 GLB1 GLDC GLDN GLIPR1L2 GLT8D2 GNAI1 GNB1L GNG7 GNPTG GNS GOLGA6L10 GOLGA8N GOLGA8R GP6 GPC2 GPC4 GPC6 GPHRB GPM6B GPNMB GPR132 GPR137B GPR155 GPR55 GPRASP3 GPT2 GRAMD1C GRAMD4 GRAP2 GRB14 GRIK1 GRN GSAP GSDMB GSN GSTA4 GTF2IRD2B GTPBP2 GUCA1B GVQW3 GYPC H1-2 H2AC11 H2AC18 H2AC19 H2AC25 H2AC6 H2AJ H2BC12 H2BC15 H2BC18 H2BC21 H2BC26 H2BC5 H2BW2 H3-7 H3C10 H4C14 H4C15 H6PD HACD1 HAGH HAPLN1 HAPLN3 HAVCR2 HBEGF HBP1 HCFC1R1 HDAC11 HDAC6 HELZ2 HEPH HERC6 HERPUD1 HEXA HEXD HEXIM2 HEY1 HEY2 HGSNAT HIBCH HIC1 HINFP HIVEP3 HKDC1 HLA-A HLA-B HLA-C HLA-DMA HLA-DMB HLA-DOA HLA-DPA1 HLA-DPB1 HLA-DQA1 HLA-DQB1 HLA-DRA HLA-DRB1 HLA-DRB3 HLA-E HLA-F HMCN1 HMGCL HOMEZ HOXA3 HOXB2 HOXB3 HOXB5 HOXB6 HOXB8 HOXC13 HOXD3 HPS5 HPSE2 HRH4 HSD17B3 HSD17B6 HSF2BP HSFX2 HSP90B1 HSPA2 HSPA6 HSPG2 HTR2C HYAL1 HYKK IAH1 ICAM1 IFFO1 IFI16 IFI35 IFI44 IFI44L IFI6 IFIT1 IFIT2 IFIT3 IFITM1 IFITM10 IFITM3 IFNGR2 IFRD1 IFT27 IFTAP IGFBP7 IGIP IGSF11 IGSF8 IL11RA IL13RA1 IL1R1 IL1RAP IL32 IL33R IL4I1 IL7R IMMP2L ING4 INKA1 INKA2 INSYN2B IP6K2 IQCH IQUB IRF1 IRF7 IRF9 ISG15 ISG20 ITFG1 ITGA1 ITGA3 ITGA4 ITGA5 ITGA9 ITGB3 ITIH5 ITIH6 ITM2B ITPKC IZUMO4 JAKMIP3 JAZF1 JRK KALRN KANK3 KAT2A KATNAL2 KAZN KCNAB1 KCNC3 KCNE1 KCNE2 KCNE4 KCNG1 KCNJ11 KCNK2 KCNK5 KCNN2 KCNN3 KCTD21 KCTD7 KDELR3 KDM8 KEL KHDRBS3 KIAA0040 KIAA0513 KIF26B KIF6 KIRREL2 KLF8 KLHDC1 KLHDC7B KLHL22 KLHL25 KLHL3 KLHL38 KLHL41 KLHL6 KLRD1 KRCC1 KREMEN1 KRTCAP2 KYAT1 KYAT3 L1CAM L3MBTL1 L3MBTL4 LAIR1 LAMA2 LAMA4 LAMA5 LAMB1 LAMB2 LAMC3 LAPTM4A LCA5 LCE2A LDB2 LDB3 LDHD LDLRAD2 LENG8 LEPR LEPROT LGALS3BP LGI4 LGMN LGSN LHFPL3 LHFPL6 LIMD1 LIMD2 LIMK2 LIN7B LINGO2 LIPA LITAF LMAN2L LMBRD1 LMLN LMO2 LMTK1 LMTK3 LOC102723475 LOC389831 LOXL2 LOXL3 LPAR6 LPIN3 LRAT LRATD2 LRG1 LRIG1 LRMDA LRP1 LRP10 LRP2 LRP4 LRPAP1 LRRC17 LRRC69 LRRC8A LRRK2 LRRN3 LRRN4CL LRRTM4 LSAMP LSMEM1 LSR LTBP3 LTBR LTO1 LUM LURAP1 LVRN LY6E LYRM1 LYRM4 LYRM9 M1AP MAD2L1BP MAF MAGEB18 MAGEC2 MAGED1 MAGED2 MAN1B1 MAN2B1 MANBA MANF MAP2 MAP3K10 MAP3K14 MAP3K7CL MAP3K9 MAP7 MAPK8IP2 MAPRE3 MAPT MARVELD1 MAST1 MATCAP2 MBD5 MBOAT1 MBOAT7 MC4R MCAM MCEE MCMDC2 MCOLN1 MDP1 ME3 MEGF10 MELTF MERTK METAP1D MFAP3L MFGE8 MGAM MGAT4A MGAT5 MGP MIA MIB2 MICA MICAL2 MICU3 MIDN MIER2 MIGA2 MINAR1 MISP3 MITF MLH3 MMAB MMP10 MMP14 MMP15 MMP24-AS1-EDEM2 MMP25 MMP3 MN1 MNMIP1 MOB3A MOG MOK MPST MPV17 MPZL1 MR1 MRAS MREG MRNIP MRO MRPL55 MRPS14 MRPS18A MRPS6 MSMO1 MSRB2 MSTN MSX2 MT2A MTCL3 MTMR11 MTRFR MTSS2 MTURN MUC1 MUC15 MUC20 MUC5B MVP MX1 MX2 MXD4 MYADML2 MYCN MYDGF MYEF2 MYH13 MYH7B MYO1F MYO5C MYOM1 NAALADL2 NABP1 NACAD NAGLU NAPB NAPEPLD NAT16 NAT9 NAV3 NBL1 NCEH1 NDRG1 NDST2 NDUFA3 NDUFS4 NEB NECTIN2 NEK9 NEURL3 NEXN NFATC1 NFATC2 NFIA NFKBIA NFKBIE NHLRC1 NHLRC3 NINJ2 NIT2 NLRC5 NLRP11 NLRP12 NME1-NME2 NME3 NMNAT1 NMRK1 NNMT NOMO1 NOMO2 NOMO3 NOP53 NOX4 NOX5 NOXA1 NPAS1 NPAS3 NPC1 NPHP1 NPIPB15 NPIPB2 NPR3 NR1D1 NR2F1 NRBP2 NRCAM NREP NRP2 NRXN3 NTM NUCB1 NUCB2 NUPR1 NUTM2A OAS1 OAS2 OASL OCEL1 ODAD4 OGT OLAH OLFML2B OLIG1 OOEP OPHN1 OPLAH OPN3 OR2A1 OR7A5 ORAI1 OS9 OSBP2 OSMR OTUB2 P2RX4 P2RX7 P3H1 P4HA1 P4HA2 P4HB PAIP2B PAPPA2 PAQR8 PARD3B PARP6 PARP9 PARVA PAX9 PBLD PBX4 PBXIP1 PCDH10 PCDH11Y PCDH12 PCDHA7 PCDHB10 PCDHB11 PCDHB13 PCDHB14 PCDHB15 PCDHB3 PCDHB4 PCDHB5 PCDHB6 PCDHB7 PCDHB8 PCDHGA6 PCDHGC4 PCED1A PCGF2 PCOLCE PCOLCE2 PCSK4 PCYOX1L PDCD2L PDE5A PDE8B PDIA4 PDIA5 PDIA6 PDLIM4 PEDS1 PFN4 PGBD3 PGBD4 PGF PGLS PGM5 PHC2 PHETA2 PHEX PHF1 PHLPP1 PI15 PIGF PIGO PIGS PIK3IP1 PIK3R5 PIPOX PIR PJVK PKD1 PKD1L2 PKHD1 PKIG PLA2G4A PLA2G4C PLAC1 PLAG1 PLAT PLCD1 PLCG2 PLD3 PLEKHA2 PLEKHA7 PLEKHB1 PLEKHH2 PLEKHO2 PLEKHS1 PLGLB1 PLGLB2 PLLP PLOD1 PLOD3 PLP1 PLPP5 PLSCR1 PLSCR4 PLXNA1 PLXNA3 PLXNB3 PLXND1 PMEL PMF1-BGLAP PMFBP1 PMP2 PMP22 PNCK PNMA2 PNRC1 PODNL1 POFUT4 POLB PON2 POPDC1 PORCN POTEF POTEH POTEM POU5F1B PPARD PPFIA2 PPIC PPM1J PPM1M PPP1R10 PPP1R37 PPP1R3F PPP2R2B PPT1 PRAME PRCP PRDM1 PRDM12 PRDM7 PRDX1 PRDX4 PRELID2 PRELP PREX1 PRG2 PRH1 PRIMA1 PRKAB2 PRKCZ PRLR PRMT2 PROM1 PROS1 PRR36 PRR4 PRR5 PRRT2 PRSS16 PRSS23 PRSS27 PRSS33 PSAP PSCA PSD PSEN2 PSKH1 PSMB9 PTDSS2 PTGDR2 PTGFRN PTGR3 PTOV1 PTPA PTPRA PTPRB PTPRG PTPRN2 PTPRS PTPRZ1 PTTG1IP PYROXD2 QDPR QPCT QRFPR QRICH2 QSOX1 RAB17 RAB33A RAB40A RAB43 RAB6B RAB7B RABAC1 RABL2A RABL3 RAG1 RAPGEF3 RAPGEF4 RARG RASA4 RASA4B RASGRP3 RASSF2 RASSF4 RBMS3 RBPMS2 RCAN1 RCBTB2 RCN3 RDH11 REC8 REEP2 REEP3 REEP6 RELL1 REM2 RFTN2 RFX3 RGPD6 RGR RGS10 RGS5 RGS9 RHBDF1 RHBDF2 RHD RHEX RHOC RHOJ RHPN1 RIDA RIGI RIN2 RIPOR2 RIT1 RLBP1 RNASE1 RNASE4 RNASEK RNASET2 RND1 RNF122 RNF128 RNF157 RNF175 RNF19A RNF215 RNF43 RNPC3 ROM1 ROPN1 RORC RPN2 RPS10-NUDT3 RRAGB RRAS RRAS2 RSAD2 RSRP1 RTL10 RTP4 RUSF1 S100A1 S100A6 S100B SAA1 SAMD4A SAMD9L SAMHD1 SAT1 SAXO2 SBNO2 SC5D SCAMP4 SCAMP5 SCAP SCARB2 SCARF2 SCD5 SCG2 SCO2 SCRG1 SCUBE2 SDC2 SDC3 SDCBP2 SDF4 SDHAF4 SEC14L4 SEC16B SEC31B SECTM1 SEL1L3 SEMA3D SEMA3E SEMA4G SEMA6A SERF1B SERF2 SERINC2 SERPINA1 SERPINA3 SERPINB6 SERPINH1 SERPINI1 SESN2 SEZ6L2 SFMBT2 SGCB SGCD SGCE SGK1 SGMS2 SGSM1 SGSM3 SH3GLB2 SH3TC2 SH3YL1 SHANK1 SHB SHISA2 SHISA5 SHISA7 SIAE SIDT2 SIL1 SIRT4 SLC13A3 SLC15A2 SLC15A3 SLC15A4 SLC16A2 SLC16A4 SLC17A7 SLC1A1 SLC22A1 SLC22A15 SLC22A5 SLC24A2 SLC24A5 SLC25A27 SLC25A35 SLC25A42 SLC26A11 SLC27A1 SLC2A12 SLC2A13 SLC2A3 SLC31A2 SLC33A2 SLC35B3 SLC35D2 SLC35E2B SLC35F3 SLC38A5 SLC39A13 SLC44A2 SLC44A3 SLC4A8 SLC5A3 SLC5A4 SLC5A6 SLC5A9 SLC66A2 SLC67A1 SLC6A11 SLC7A8 SLC9A1 SLC9A4 SLC9A9 SLC9B1 SLCO1A2 SLFN12 SLFN5 SLITRK4 SLITRK5 SMIM1 SMIM14 SMIM17 SMIM3 SMIM31 SMO SMPD3 SMTN SNTG1 SNX32 SOFU1 SORCS1 SOX10 SOX13 SOX9 SP100 SP6 SPACA9 SPAG4 SPAG8 SPARC SPARCL1 SPATA25 SPATA31A6 SPATA31E1 SPATA31H1 SPATA6 SPHK1 SPNS1 SPON2 SPOUT1 SPPL2B SPRR2D SPRY3 SPRY4 SPTBN5 SPTLC3 SRGN SRPX SRPX2 SRR SS18L1 SSPN SSR3 SSR4 ST3GAL1 ST3GAL3 ST3GAL5 ST6GALNAC2 ST6GALNAC3 ST7L ST8SIA1 ST8SIA6 STARD4 STAT1 STAT5A STEAP2 STING1 STK32A STKLD1 STOM STON1 STON1-GTF2A1L STRC STX8 STXBP6 STYXL1 SUGCT SULF1 SULT2B1 SUMF1 SUMF2 SUPT3H SVBP SYCP2 SYCP2L SYNGAP1 SYNGR1 SYT11 SYT6 SYTL2 TAP1 TAPBP TBC1D10A TBC1D13 TBC1D2 TBC1D23 TBC1D3 TBC1D32 TBC1D3F TBC1D8B TBL2 TBX19 TBXAS1 TCEA2 TCERG1L TCF7 TCN1 TCP10L TCP11L2 TECR TEF TENM4 TEX14 TEX9 TFAP2A TFAP2E THAP2 THEM6 THY1 TIMP1 TJP3 TLE6 TLL2 TLNRD1 TLR5 TM2D2 TMBIM1 TMBIM4 TMC3 TMED3 TMED4 TMED9 TMEM108 TMEM117 TMEM132A TMEM134 TMEM139 TMEM140 TMEM144 TMEM150A TMEM161A TMEM169 TMEM171 TMEM175 TMEM176B TMEM178A TMEM185A TMEM187 TMEM205 TMEM216 TMEM217 TMEM219 TMEM225B TMEM229B TMEM255B TMEM38A TMEM41B TMEM45A TMEM50B TMEM51 TMEM53 TMEM54 TMEM60 TMEM63B TMEM80 TMEM86A TMEM8B TMEM91 TMEM98 TMOD1 TMPRSS2 TMTC4 TNC TNFAIP6 TNFRSF10C TNFRSF11A TNFRSF11B TNFRSF1A TNFRSF21 TNFRSF9 TNFSF10 TNFSF13B TP53I3 TP53INP1 TP53TG3D TPCN2 TPO TPP1 TPST1 TPTE TPTEP2-CSNK1E TRABD2B TRAF4 TRAPPC6A TRIAP1 TRIB2 TRIM13 TRIM22 TRIM3 TRIM34 TRIM48 TRIM49D1 TRIM5 TRIM51 TRIM58 TRIM6 TRIM66 TRIM69 TRIT1 TRMT9B TRPC1 TRPM4 TRPV2 TRPV6 TSC22D1 TSC22D3 TSHZ2 TSHZ3 TSKU TSLIG3C TSLP TSPAN12 TSPAN13 TSPAN14 TSPAN15 TSPAN31 TSPAN4 TSPAN5 TSPAN7 TSPAN9 TSPEAR TTC14 TTC28 TTLL1 TTLL11 TTYH2 TUBA1A TUBB2B TUBB8B TUBD1 TWIST1 TXNIP TYR TYW1B UBA7 UBALD2 UBE2E3 UBE2H UBE2J1 UBE2L6 UBTD1 UGDH ULBP2 UNC5C UNC80 UPK3B USP18 VAMP1 VAMP2 VAMP4 VAMP5 VEGFD VGF VKORC1 VMAC VMP1 VNN1 VPS37D VWA5A WARS1 WAS WBP1 WDR31 WNT2B WWC3 XAF1 XBP1 XG YIF1A YIF1B YPEL2 YPEL3 YPEL4 YPEL5 ZBTB20 ZBTB3 ZBTB42 ZC3H12B ZC4H2 ZCCHC24 ZCWPW1 ZCWPW2 ZDHHC15 ZFAND2A ZFHX3 ZFP14 ZFP30 ZFP42 ZFPM2 ZFYVE27 ZHX2 ZKSCAN4 ZMYND15 ZNF18 ZNF197 ZNF22 ZNF250 ZNF254 ZNF264 ZNF280D ZNF32 ZNF358 ZNF365 ZNF383 ZNF385D ZNF391 ZNF396 ZNF414 ZNF417 ZNF425 ZNF433 ZNF44 ZNF441 ZNF443 ZNF486 ZNF493 ZNF536 ZNF547 ZNF563 ZNF564 ZNF565 ZNF585A ZNF615 ZNF627 ZNF665 ZNF669 ZNF675 ZNF680 ZNF681 ZNF726 ZNF763 ZNF765 ZNF765-ZNF761 ZNF783 ZNF785 ZNF799 ZNF837 ZNF860 ZNF862 ZNF91 ZNF93 ZP3 ZPLD1 ZSCAN30

Column: pone.0242384.s065.xlsx-S8-Li-435-to-1oT-435_Up_DN-Gene_Symbol_1
Caption: Comprehensive information for transcriptomics across all metastatic cell lines including linear fold changes relative to the primary tumors.(XLSX)  Click here for additional data file
Genes (1273): AATF ABCB4 ACO1 ACOT11 ACOX2 ACTR6 ADAMTS3 ADAP1 ADCY2 ADRM1 AFG2A AGAP2 AGGF1 AGO3 AGPS AHCTF1 AHSA1 AIPL1 AK1 AKAP12 AKR1B10 AKR1B15 AKR1C2 ALDH16A1 ALDH1L1 ALDH5A1 ALMS1 ALYREF AMH AMPD3 ANAPC1 ANGEL2 ANKHD1-EIF4EBP3 ANKRD11 ANKRD17 ANKRD18A ANKRD23 ANKRD26 ANKRD42 ANLN ANP32B AP1S3 APEX2 APOBEC3B APPL1 ARFGEF1 ARHGAP11A ARHGEF26 ARID3A ARID3B ARPC5L ASB1 ASB16 ASCC3 ASCL1 ASPM ASXL2 ATAD2 ATAD5 ATP10A ATP13A3 ATP6V0D2 AVEN AVPR2 AXL AZGP1 B3GNT3 BAG2 BAG5 BAIAP2L2 BARD1 BAZ1A BAZ1B BCAN BCLAF1 BCOR BDH1 BIVM-ERCC5 BLM BLTP2 BMP2K BMP6 BNIP2 BOD1L1 BPTF BRCA1 BRCA2 BRCC3 BRI3BP BRIP1 BRIX1 BRMS1L BUB1 BUB1B C1QBP C1QTNF2 C20orf204 C2CD3 C2orf72 C4orf46 C5orf34 C9orf78 CA9 CACYBP CALHM2 CALN1 CAMSAP1 CAMSAP2 CAPG CARD10 CARD16 CARMIL3 CASP1 CASP10 CASP6 CASP8AP2 CAVIN4 CCBE1 CCDC15 CCDC18 CCDC188 CCDC28A CCDC34 CCDC77 CCN1 CCNA2 CCNE2 CCP110 CCT5 CD109 CD163L1 CD33 CD5L CD96 CDC123 CDC25A CDC37 CDC40 CDC42BPA CDC42BPG CDC45 CDC6 CDCA2 CDCA3 CDCA5 CDCA8 CDH18 CDK1 CDK12 CDK3 CDK5RAP2 CDK9 CDT1 CDYL2 CEACAM21 CEBPZ CEMIP CEMIP2 CENPC CENPE CENPF CENPH CENPI CENPM CENPP CENPQ CENPS CENPU CEP128 CEP135 CEP15 CEP152 CEP164 CEP192 CEP250 CEP290 CEP295 CEP295NL CEP55 CEP78 CFAP119 CFAP53 CFAP97 CHAF1A CHAF1B CHD4 CHEK1 CHEK2 CHERP CHRM2 CHST1 CHST5 CHTF18 CHUK CIP2A CIZ1 CKAP2L CKAP5 CKMT1A CKMT1B CLCF1 CLEC2D CLEC2L CLIP4 CLNS1A CLSPN CLTC CMAS CMTM4 CNBD1 CNDP1 CNOT10 COL24A1 COL6A2 COL9A3 COQ10A COQ2 COQ4 CORO1A CORO7-PAM16 CPAP CPED1 CPNE7 CPSF3 CRACR2A CREB3L1 CREM CRNKL1 CRYBG3 CSE1L CSNK2A3 CSPP1 CSTF2 CT45A1 CT45A3 CT45A5 CT45A6 CT45A7 CT45A9 CTAGE8 CTCF CTCFL CTNNAL1 CTNNB1 CTPS1 CTR9 CUL3 CWC22 DCAF13 DCK DCLRE1A DCLRE1B DDAH1 DDHD1 DDIAS DDX18 DDX19A DDX27 DDX46 DEPDC1B DGKG DGKI DHFR DHTKD1 DHX38 DHX57 DHX8 DHX9 DIAPH1 DIAPH3 DIP2B DIS3 DLAT DNA2 DNAAF1 DNAJC12 DNAJC13 DNAJC22 DNAJC7 DNAJC9 DNM1 DNM1L DNMT1 DNTTIP2 DOCK9 DOK3 DPM2 DPP3 DPP9 DROSHA DSCC1 DSN1 DTL DUSP10 DUSP2 DYNC2H1 DYRK3 E2F1 E2F2 E2F8 EBLN1 EBNA1BP2 ECHDC2 EDRF1 EEA1 EEF1B2 EFNB2 EGR1 EHBP1L1 EID3 EIF3C EIF3I EIF4G1 EIF5B ELOA ELOF1 EME1 EMG1 EML6 ENC1 ENG EPAS1 EPB41L1 EPHA2 EPHB6 EPOP EPRS1 ERCC6 ERCC6L ERI1 ERI2 ESCO2 ESPL1 ETV3 EXO1 EXO5 EXOC1 EXOSC3 EYA4 EZH2 F2RL2 FAIM FAM111A FAM111B FAM133A FAM161A FAM180A FANCA FANCB FANCD2 FANCE FANCG FANCI FANCM FAP FASTKD5 FBXL6 FBXO38 FBXO43 FBXO45 FBXW7 FCHO1 FCMR FEN1 FGFR2 FIRRM FLNA FLNB FOCAD FOS FOSB FOSL1 FOXM1 FOXRED2 FPGS FRG2 FTSJ3 FUBP3 GALNT18 GAPVD1 GAR1 GAS1 GBE1 GCAT GCLC GCLM GDAP1 GEMIN5 GEMIN6 GEN1 GFRA1 GIMAP5 GINS1 GINS2 GJA9 GLB1L3 GLI4 GLYCTK GMCL1 GMNN GNB3 GNG11 GOLGA1 GOLGA2 GOLGA4 GOLGA7B GPATCH11 GPATCH2 GPATCH4 GPATCH8 GPD2 GPN2 GPR143 GPR153 GPR162 GPR19 GPR3 GPRIN1 GPS2 GPSM3 GPX1 GRPR GSR GSTCD GTF2A1 GYS1 H2AC20 H2AZ1 HARS1 HARS2 HASPIN HAUS6 HCN3 HDAC9 HEATR1 HEATR5B HECTD1 HELLS HES1 HIVEP2 HJURP HLX HMGB3 HMGN2 HMGN5 HMMR HNRNPA1 HNRNPA3 HNRNPM HNRNPU HNRNPUL2 HOMER1 HR HRK HSFX1 HSP90AA1 HSPD1 HSPH1 HTATSF1 HYPK IARS2 ID1 IDE IER2 IER3 IFFO2 IFT54 IGFN1 IK IKBKE IL23R IL24 IL2RB INCENP ING2 INTS1 IPO11 IPO4 IPO5 IPO7 IPPK IQGAP2 IQGAP3 IQSEC1 ISG20L2 ISY1 ITGB8 ITGBL1 ITPR3 JMJD7-PLA2G4B JUNB KANK2 KAT6A KCNAB3 KCNQ5 KCP KCTD14 KHDC1L KIAA1671 KIF11 KIF14 KIF15 KIF18B KIF1B KIF1C KIF20B KIF21A KIF23 KIF24 KIF2A KIF2C KIF3B KIF4A KIF5C KIFC1 KLF4 KLK1 KLK6 KLRC3 KLRK1 KMT2A KNL1 KNSTRN KNTC1 KPNB1 KRR1 KRT10 KRT75 KRT80 KRTAP19-1 KTN1 KYNU LAMA1 LANCL2 LAT LBR LCA5L LCAT LCP1 LEMD3 LEO1 LIME1 LLPH LMNB1 LMNB2 LMO1 LRBA LRPPRC LRRC37A LRRCC1 LTB4R LTBP1 LUC7L2 LUZP1 LYN LYPLA2 LYRM7 M6PR MACF1 MAD2L1 MAFB MAGEA1 MAGEA11 MAGEB2 MAGEB6 MAK16 MAP1A MAP3K2 MAP3K20 MAP3K4 MAP4K1 MAP7D3 MAPKAP1 MASTL MCM10 MCM2 MCM3 MCM4 MCM5 MCM6 MCM7 MCM8 MCMBP MCTP2 MDK MEA1 MED17 MEF2C MELK METTL14 METTL17 METTL2B MFAP1 MGST1 MINDY2 MINDY4 MIOS MIS18BP1 MKI67 MKS1 MLKL MMP11 MMP2 MMP8 MMS22L MND1 MNS1 MPP4 MPZ MRM2 MROH6 MRPL18 MRPS26 MSH2 MSH3 MSH6 MTBP MTCL2 MTF1 MTFR2 MTHFD1 MTIF2 MTMR7 MUSTN1 MVB12B MYBBP1A MYBL1 MYBL2 MYCBP2 MYEOV MYH10 MYH9 MYLK3 MYO19 MYO1D MYO9A MYOF MYOM2 MYRF N4BP2 NAA15 NASP NBN NCALD NCAPD2 NCAPD3 NCAPG NCAPG2 NCAPH NCBP1 NCKAP5 NCOR1 NDC80 NDOR1 NDP NDRG4 NDUFAF8 NEDD1 NEDD4 NEIL3 NEK3 NEMP1 NES NEURL1B NFKBIZ NGDN NHERF2 NLRC4 NOC2L NOC3L NOL10 NOL4L NOL8 NOLC1 NOTCH1 NPIPB12 NR4A1 NR4A3 NR6A1 NRGN NSD2 NSUN2 NUAK1 NUCLEOLIN NUDC NUDT15 NUP107 NUP153 NUP155 NUP160 NUP205 NUP58 NUSAP1 NYAP1 OCA2 ODC1 OGDHL OPA1 OR2A42 ORC1 OSBPL11 OSGEP OSGIN1 OSR2 OTUD7A OXCT1 OXSR1 PA2G4 PAK1IP1 PALB2 PALM2AKAP2 PAQR3 PARG PARP1 PARPBP PASK PATJ PATZ1 PAX8 PBK PBRM1 PBX3 PCDHGA3 PCDHGA4 PCDHGA9 PCDHGB2 PCGF6 PCLAF PCLO PCM1 PCNA PCNT PCSK9 PCYT2 PDCD10 PDCD11 PDP1 PDS5A PDSS1 PDZD8 PEDS1-UBE2V1 PERM1 PEX26 PFDN6 PGGT1B PGM2 PHACTR3 PHF14 PHF3 PHIP PHRF1 PHTF1 PIBF1 PICK1 PIGW PIK3AP1 PIK3C2A PIK3C3 PIK3R4 PINLYP PKMYT1 PLAA PLAUR PLCB3 PLCXD1 PLEC PLEKHN1 PLK3 PLK4 PLXNC1 PM20D2 PNLIPRP3 PNMA1 PNPLA3 POF1B POLA1 POLA2 POLD3 POLE POLE2 POLQ POLR1E POLR2A POLR2D POLR3A POLR3B POP1 POTEG PPID PPIP5K2 PPM1G PPME1 PPP1R12A PPP1R9A PPP6C PRIM1 PRIM2 PRKACB PRKAG2 PRKAR1B PRKCA PRKDC PROP1 PRPF18 PRPF19 PRPF4 PRPF8 PRR22 PSMB10 PSMB7 PSMC1 PSMC3 PSMC3IP PSMC4 PSMD1 PSMD11 PSMD12 PSMD14 PSMD2 PSME4 PTCHD4 PTGER4 PTGES PTGES2 PTGES3L-AARSD1 PTK2B PTN PTPN11 PTPN14 PTPRC PTPRCAP PTPRE PTPRN PTRH1 PUS7L QSER1 RAB13 RAB26 RAB39A RAB3GAP2 RAB41 RAB5IF RABEPK RACGAP1 RAD1 RAD51 RAD51AP1 RAD54L RADX RAET1E RALGAPB RALGPS2 RAMAC RANBP2 RANBP3L RAP1GAP RAPGEF2 RARS1 RASGEF1A RB1CC1 RBBP8 RBL1 RBM28 RBM3 RBM6 RDH8 RECQL RECQL4 REXO5 RFC1 RFC2 RFC3 RFC4 RFC5 RFWD3 RGPD4 RGS16 RGS3 RHOF RHOT2 RIF1 RILP RIMBP3B RINT1 RMI1 RNF168 RNF20 RNLS RNMT RNPEP ROCK2 RPA2 RPAP3 RPH3AL RPL35 RPS27A RPS6KA5 RRM1 RRM2 RRN3 RRP12 RRP1B RSF1 RTKN2 RTTN S100A4 SACK1D SACS SAGE1 SAMD15 SAP25 SAP30 SART1 SART3 SASS6 SBNO1 SCGB1D2 SCML2 SCN8A SCRIB SCX SDC1 SEC23IP SEMA3G SEMA4D SEMA5A SEMA6D SERBP1 SERF1A SERPIND1 SERPINE1 SERTAD4 SETD6 SETDB2-PHF11 SETX SF3A3 SF3B2 SF3B3 SFI1 SFXN2 SGO1 SGO2 SH2D3A SH2D5 SH3BP2 SH3PXD2B SH3TC1 SHC3 SHCBP1 SIK1 SIK2 SIN3A SKA1 SKA3 SKIL SKP2 SLAMF7 SLAMF9 SLC10A3 SLC12A8 SLC16A8 SLC1A3 SLC25A10 SLC25A19 SLC25A25 SLC25A34 SLC27A4 SLC2A4RG SLC30A6 SLC37A1 SLC52A3 SLC8A1 SLF1 SLF2 SLIRP SLK SLTM SLU7 SLX1A SLX1B SMAGP SMARCA2 SMARCA5 SMARCAD1 SMARCC1 SMC1A SMC2 SMC3 SMC4 SMC5 SMC6 SMCHD1 SMIM15 SMN2 SMU1 SNAI1 SNAPC4 SNRNP200 SNX22 SNX29 SNX9 SOCS2 SOHLH2 SORBS1 SOWAHC SPAG5 SPAG9 SPATA33 SPC24 SPC25 SPDYE5 SPICE1 SPNS2 SPRY1 SPSB2 SPTBN2 SRBD1 SRPK1 SRRM3 SSRP1 SSX2B SSX2IP SSX4B STAC STAG1 STAG2 STARD8 STIL STRBP STRN STS STXBP1 STXBP2 SULT1A1 SUN3 SUPT16H SUPT6H SURF2 SURF6 SVIP SYF2 SYNCRIP SYNJ1 SYT14 TACC3 TADA2A TAF1 TAF13 TAF1C TAF3 TAF5 TAF9B TAOK3 TASOR2 TBC1D12 TBK1 TBPL1 TBX22 TBX3 TCEA3 TCEANC2 TCF19 TCF20 TCOF1 TCP1 TDP1 TDRD9 TEDC2 TENT4B TENT5B TERT TESPA1 TFB2M TFDP1 TFR2 TFRC TGS1 THOC5 THOP1 THSD1 TICRR TIMELESS TIMM8A TIPIN TJP2 TLCD1 TLN2 TMC6 TMEM100 TMEM14B TMEM191C TMEM232 TMEM238 TMEM255A TMEM74 TMPO TMT1B TMTC1 TNFAIP3 TNFAIP8 TNFRSF6B TNNI3 TNPO1 TNRC6C TNS1 TOMM22 TOMM34 TOMM6 TONSL TOP2A TOP2B TOP3A TOPBP1 TOR1AIP2 TOR3A TP53 TPM3 TPP2 TPR TPRKB TPX2 TRAF1 TRAIP TRAK2 TRAPPC10 TREX1 TREX2 TRIM49D2 TRIM62 TRIP11 TRIP12 TRIP13 TRMT6 TRPV3 TRUB2 TSC2 TSNAX TSR1 TTC21B TTC3 TTF1 TTF2 TTI1 TTK TTLL12 TTLL5 TUBB TUBB4B TUBGCP3 TUSC1 TUSC2 TXNRD1 TYMS TYRP1 U2SURP UACA UBE3A UBL7 UBLCP1 UBR3 UBR7 UCHL5 UHRF1 UNC13A UNC13C UPF3B URB1 URB2 URGCP-MRPS24 URM1 USP1 USP13 USP16 USP2 USP31 USP38 USP7 USP8 UTP11 UTP14A UTP20 UTP25 VANGL1 VIRMA VMA21 VRK1 VWA8 VWF WDHD1 WDR3 WDR53 WDR62 WDR76 WDR90 WFDC1 WNT10B WRN WTIP XPO1 XRCC5 YJEFN3 YRDC ZBED8L ZBTB34 ZBTB38 ZBTB43 ZC3H12A ZC3H13 ZFP69 ZFR ZFYVE16 ZGRF1 ZNF100 ZNF107 ZNF112 ZNF124 ZNF132 ZNF134 ZNF140 ZNF142 ZNF165 ZNF180 ZNF200 ZNF225 ZNF227 ZNF234 ZNF274 ZNF283 ZNF302 ZNF318 ZNF324B ZNF33A ZNF354B ZNF367 ZNF37A ZNF395 ZNF404 ZNF419 ZNF432 ZNF45 ZNF480 ZNF488 ZNF518A ZNF529 ZNF544 ZNF551 ZNF557 ZNF586 ZNF587B ZNF599 ZNF605 ZNF619 ZNF646 ZNF684 ZNF71 ZNF714 ZNF717 ZNF761 ZNF772 ZNF776 ZNF780B ZNF792 ZNF80 ZNF81 ZNF84 ZNF850 ZNF883 ZNHIT6 ZPR1 ZSCAN5A ZWILCH ZWINT ZYG11A
